Paper: PMC13589131
Source: Rummagene, which extracts columns of genes from supplementary tables. Genes are given as human symbols even where the study used another organism, and not in the table's order.

Column: mmc1.pdf-2-F3
Genes (7): F10 F2 F7 F12 F3 F9 F5
